Gene lists read by software from the paper's tables and supplementary files (Rummagene). Names were converted to human gene symbols, whatever the organism studied; row order is not kept.

Genes (13): FZD5 PTTG1 OR2I1 FLNA PCYOX1 MICAL2 GJA1 ANKFY1 ITGAV DDIT3 UPP1 GDF15 KDM6A
Column: 41420_2024_2206_MOESM2_ESM.xlsx-Table_S4-Table_S4_Differentially_expressed_genes_between_diploid_and_polyploid_senescent_cells; 41420_2024_2206_MOESM2_ESM.xlsx-Table_S4-Unnamed_1

Genes (6): TCEAL1 ACTB GAPDH IL1B IL6 CXCL8
Column: 41420_2024_2206_MOESM2_ESM.xlsx-Table_S5-Table_S5_Primers_used_for_qRT-PCR_analysis

Paper: PMC11471775
